Paper: PMC11098521 (part 4 of 4)
Gene lists read by software from the paper's tables and supplementary files (Rummagene). Names were converted to human gene symbols, whatever the organism studied; row order is not kept.

Column: pone.0300740.s003.xlsx-S13_Table-Unnamed_1
Genes (949): A4GNT, ABHD12, ABLIM3, ACAD9, ACAP3, ACAT1, ACD, ACOT7, ACRBP, ACSL6, ACSM1, ACSM5, ACSM6, ADAD1, ADAMTS17, ADCY10, ADD3, ADGRB3, ADGRE2, ADGRE3, ADGRG3, ADGRL2, ADHFE1, AEBP1, AGAP2, AGBL2, AGBL4, AGFG1, AGL, AGMO, AIM2, AKAP7, ALG8, ALKBH6, AMBRA1, ANAPC13, ANAPC5, ANKRA2, ANKRD12, ANKRD13D, ANKRD22, ANKRD27, ANKRD29, ANKRD36C, ANKRD65, ANKS1B, ANKS3, ANO3, AP3B2, APBB1IP, API5, APOA5, APOC3, AQP6, ARHGAP11B, ARHGAP19, ARHGAP9, ARHGDIG, ARHGEF28, ARL14EP, ARL3, ARMC1, ARPC1A, ARPC1B, ARSJ, AS3MT, ASAH1, ATAD3A, ATAD3B, ATAD3C, ATF1, ATM, ATP10B, ATP23, ATP5MC2, ATP5MF, ATP5MF-PTCD1, ATP6V0D1, ATP6V1D, ATRN, ATRNL1, AVIL, AVPR1B, AZGP1, B4GALNT2, BACH2, BANF2, BANK1, BBS10, BCAP29, BEND5, BKGD, BLTP3A, BLTP3B, BMAL1, BMPR1B, BORCS7, BRD9, BTAF1, BTBD10, BTG1, BUD13, BUD31, C11orf58, C11orf65, C14orf39, C15orf40, C15orf62, C1QL1, C1QTNF4, C5, C5orf34, C5orf47, C6, C6orf62, CABCOCO1, CACNA2D1, CADM2, CARD16, CARD19, CARMIL1, CASP12, CAST, CBFA2T2, CCDC141, CCDC142, CCDC171, CCDC83, CCL25, CCL28, CCNL1, CCNY, CCR7, CD1B, CD52, CDC42SE2, CDH12, CDH18, CDH2, CDK4, CDPF1, CELF1, CELF4, CELSR1, CEP290, CEP89, CFAP144, CFAP57, CFAP91, CFAP92, CHD4, CHMP3, CHMP4C, CHRFAM7A, CHRNA2, CHST2, CHST9, CIB1, CILK1, CLDN18, CLEC4F, CMTM3, CNKSR1, CNNM2, CNTFR, CNTN5, CNTNAP2, CNTNAP4, CNTNAP5, CNTRL, COG5, COL22A1, COL4A3, COL4A4, COMTD1, COPS5, CPAP, CPEB3, CPEB4, CPSF4, CPTP, CREB3, CREG2, CREM, CRYBG2, CSH2, CSMD3, CSRNP3, CTDSP2, CTNNA3, CTNND1, CUL2, CXCL12, CXCL14, CYLD, CYP27B1, CYP2C8, CYP3A5, CYRIA, DAB1, DAGLB, DBF4B, DCANP1, DCC, DCK, DEF6, DGCR2, DIP2B, DIRAS2, DLC1, DLL1, DNAAF9, DNAH3, DNAH5, DNAH6, DNAJC11, DNAJC17, DNAJC5B, DOCK8, DOCK9, DPH2, DROSHA, DTD1, DUS2, DUS4L, DUSP23, DVL1, DYNC1LI1, DYNC2LI1, DYNLT1, DYNLT5, DZANK1, DZIP1L, EAF2, EBNA1BP2, EFCAB11, EFTUD2, EIF2B5, EIF2S1, EIF4G3, ELAVL4, ELMO3, EMB, EME2, EML4, EML6, EMX2, ENTPD6, EOMES, EPB41L2, EPHB1, EPHB6, EPHX2, EPM2AIP1, EPS15L1, ERBB4, ERLN, ESPL1, ESPN, ESR2, ESRRG, ETFA, EXD1, EXOSC7, EXTL1, EYS, FAAP24, FAHD1, FAM110D, FAM120B, FAM13A, FAM171A2, FAM180B, FAM186A, FAM221B, FAM234A, FAT3, FBN3, FBXL12, FBXO11, FBXW2, FCER1A, FCER2, FCRL1, FCRL2, FCRL3, FCRL5, FER, FGFBP3, FGGY, FGL1, FHIT, FILIP1, FKBP7, FLRT3, FMN2, FNBP4, FNIP1, FOXD4, FOXK2, FOXN2, FOXN4, FRAT1, FRAT2, FREY1, FSD2, FYCO1, FYN, FZD2, FZD3, GAB1, GABBR1, GABRG1, GALNT3, GALNT5, GAPDH, GARIN2, GBA2, GBE1, GCHFR, GCK, GDF5, GEN1, GFOD2, GFRA4, GH2, GIGYF2, GINS1, GNG10, GOLGA4, GOLGA6L9, GP2, GPATCH2, GPD2, GPHN, GPR153, GPR156, GRID1, GRID2, GRID2IP, GRIK3, GRIN2A, GRM3, GRM8, GRN, GSK3B, GSR, GTF2A1L, GTF2IRD2, GUCY1A2, HAAO, HAGH, HAUS6, HBM, HBQ1, HBZ, HDAC5, HECTD2, HECW1, HECW2, HES2, HIBADH, HINT1, HIVEP3, HMG20A, HNF4G, HOMER2, HRCT1, HS3ST6, HSF2BP, IDH1, IFFO1, IFIT5, IFT140, IFT20, IFT74, IGFALS, IL15, ILK, ILRUN, IMPA1, INTS11, INTS7, IQGAP1, ISL2, ISM1, ITGA2, ITGA6, ITGB4, ITPA, ITPKA, JMJD7, JUN, KATNB1, KBTBD4, KCNC2, KCNH3, KCNH8, KCNS3, KCTD10, KCTD14, KCTD21, KDELR2, KDM3A, KIAA1143, KIAA1328, KIAA1549L, KIDINS220, KIF18B, KIF20B, KIF5A, KIF5B, KIFC3, KL, KLHL21, KRT23, KRT24, KRT32, KRTAP1-1, KRTAP10-6, KRTAP10-7, KRTAP2-1, KRTAP2-2, KRTAP3-1, KRTAP3-2, KRTAP3-3, LAMA3, LARP4, LCAT, LEO1, LHCGR, LHX6, LINGO1, LINGO2, LIPN, LMAN2L, LNPK, LPAR5, LPGAT1, LRFN2, LRPPRC, LRRC19, LRRC4C, LRRC58, LRRC7, LRRFIP2, LSAMP, LTK, LUC7L, LYN, LYRM9, LYSMD2, LYSMD4, MACROD2, MAD1L1, MAP3K12, MAP4K4, MAPK6, MAPK8IP1, MAPKBP1, MAPRE1, MAST2, MCTP2, MDGA2, MED19, MED30, MEIOB, MEIS1, METTL1, METTL25, METTL2A, MFN1, MGRN1, MGST1, MIB1, MLH1, MLIP, MMACHC, MMS19, MNAT1, MOGS, MORN5, MPHOSPH6, MPHOSPH8, MPPED2, MRC2, MRE11, MRM2, MROH2B, MRPL16, MRPL35, MRPL53, MRPS34, MSH6, MSRB1, MTCH2, MTF2, MTFR1, MTFR1L, MTHFD1, MTPAP, MTRF1L, MTX2, MUC16, MUTYH, MXI1, MXRA8, MYL7, MYO15B, MYO6, MYT1, NAALADL2, NALCN, NANP, NAP1L5, NARS2, NCAM1, NCAM2, NCAPD2, NDUFA8, NDUFAF1, NDUFC2, NDUFC2-KCTD14, NDUFS3, NDUFV2, NEK10, NEK8, NEURL1, NFATC2, NFATC3, NFIA, NGB, NINL, NKAIN2, NKAPD1, NKD2, NMRAL1, NMT1, NNT, NPAS3, NPAT, NPC1, NPR2, NPRL3, NR1I2, NR3C2, NRG1, NRG4, NRSN1, NRXN3, NSG2, NT5C2, NTF3, NUBP2, NUDT16L1, NUDT19, NUP160, NUP35, NUP93, NUS1, NUSAP1, NWD2, OLFM3, OPCML, OR13J1, OR1L8, OR2L13, OR2L3, OR4E2, OR51V1, OR52L1, OR5M11, OR6Q1, OR7A5, OR9Q1, OS9, OSBPL8, P4HA2, PACSIN3, PAFAH2, PAIP1, PAIP2B, PALS1, PAM16, PANK1, PANX1, PARP8, PAX1, PCDHB8, PCDHGA1, PCDHGA10, PCDHGA11, PCDHGA12, PCDHGA2, PCDHGA3, PCDHGA4, PCDHGA5, PCDHGA6, PCDHGA7, PCDHGA8, PCDHGA9, PCDHGB1, PCDHGB2, PCDHGB3, PCDHGB4, PCDHGB6, PCDHGB7, PCM1, PCMTD1, PCNX4, PCSK2, PDAP1, PDCD5, PDE7A, PDE8A, PDGFD, PDGFRA, PDIK1L, PDILT, PDLIM4, PDLIM5, PDXK, PEAK1, PEX16, PEX5L, PFDN5, PGAP1, PGCKA1, PHF13, PHF19, PHF21A, PIEZO2, PIKFYVE, PILRA, PILRB, PIN1, PIP4K2C, PKDREJ, PLA2G15, PLA2G4B, PLA2G5, PLCD3, PLEK2, PLEKHA3, PLEKHG3, PLEKHH1, PLIN2, PLPPR5, PLXDC2, POGLUT1, POLD2, POLDIP2, POLI, POLQ, POLR1A, POLR1F, POM121C, POMT1, POMT2, POPDC2, PPARA, PPM1A, PPM1K, PPP1CA, PPP1R21, PPP3CA, PRDM11, PRDM6, PRDX1, PRG2, PRMT7, PROCA1, PRR13, PRRC2B, PSMA2, PSMD5, PTBP2, PTCD1, PTH2R, PTK2B, PTPRJ, PUS7L, PUSL1, PYGB, RAB14, RAB40B, RAD9A, RAP1A, RAPGEF6, RASEF, RBBP9, RBMS3, RC3H2, RECQL5, RFX3, RGP1, RGS11, RGS17, RHEX, RHOBTB1, RHOD, RIPOR1, RIT2, RLIG1, RMC1, RNF103, RNF103-CHMP3, RNF220, RNGTT, RNLS, ROBO2, ROCK1, ROPN1B, RPAP1, RPL10A, RPL3L, RPN1, RPS6KA2, RRP12, RRP8, RTF1, RUFY3, SAP30BP, SARM1, SAXO1, SAXO2, SCAPER, SCN2A, SCN8A, SCNN1D, SCUBE1, SCUBE3, SDHAF1, SEC23B, SEC61G, SEL1L2, SELENOK, SELPLG, SEMA3D, SEMA4B, SEMA4F, SENP6, SETD7, SF3B1, SFXN2, SGIP1, SH2D4B, SH3BGRL3, SHOC1, SIDT2, SIX6, SLC12A4, SLC14A2, SLC1A1, SLC22A5, SLC24A3, SLC25A2, SLC25A37, SLC30A2, SLC35E1, SLC35F1, SLC39A13, SLC41A3, SLC4A11, SLC7A6, SLC7A9, SLC9A3, SLIT1, SLIT2, SMAGP, SMARCE1, SMC2, SMC6, SMCO4, SMIM5, SMOC1, SMYD3, SNRPC, SNTB1, SNX16, SNX5, SNX9, SORBS1, SORCS1, SOSTDC1, SOX6, SP1, SP7, SPAG8, SPATA6L, SPI1, SPIRE1, SPTBN1, SPTBN5, SQLE, SRA1, SSH3, STAMBPL1, STIM2, STK17A, STK32B, STK33, STON1, STON1-GTF2A1L, STRN4, STXBP5L, SULT1B1, SULT1E1, SUSD3, SYNE2, SYNE4, SYT13, SYT9, SYTL2, TAF10, TAF6, TAF7, TARBP2, TAS1R3, TBC1D10C, TBC1D8, TCAIM, TCTN3, TDP1, TDRD12, TEK, TENM2, TESK2, TGM4, TGM6, TGS1, THADA, THAP3, THRSP, TIFAB, TIMM10, TIMM44, TLK2, TLN1, TMC1, TMEM108, TMEM117, TMEM119, TMEM181, TMEM229B, TMEM266, TMEM278, TMEM63C, TMEM68, TMEM8B, TMEM97, TMOD2, TMOD3, TMPRSS15, TMPRSS5, TNFAIP1, TNFRSF18, TNFRSF25, TNKS2, TNR, TOE1, TOM1, TOPAZ1, TPGS2, TPM2, TPP1, TPPP, TRAF1, TRIM35, TRIM4, TRIM63, TRIM66, TRIM73, TRIP13, TRMU, TSFM, TSPAN31, TSPAN5, TSPEAR, TTC17, TTC29, TTC38, TTC39C, TTC8, TTN, TUBA3C, TWF1, TYRO3, UBASH3A, UBD, UBTD1, UCK1, UMOD, UNC5C, UNC5D, UNG, USP13, USP28, USP35, UTP15, VEPH1, VMA12, VSNL1, VTN, VWA1, VXN, WASHC5, WBP1L, WDFY4, WDR45B, WHAMM, WT1, WWOX, XIRP2, YPEL4, ZBED8L, ZBTB48, ZCWPW1, ZDHHC11, ZDHHC11B, ZDHHC5, ZFAND1, ZKSCAN5, ZNF141, ZNF266, ZNF317, ZNF333, ZNF385B, ZNF394, ZNF426, ZNF445, ZNF479, ZNF484, ZNF500, ZNF502, ZNF561, ZNF562, ZNF655, ZNF660, ZNF708, ZNF721, ZNF774, ZNF789, ZNF846, ZNG1A, ZPR1, ZSCAN21, ZSCAN25, ZSWIM5
